Paper: PMC11352085
Gene lists read by software from the paper's tables and supplementary files (Rummagene). Names were converted to human gene symbols, whatever the organism studied; row order is not kept.

Column: antioxidants-13-00995.nxml-Table_1-Gene
Genes (6): DNAH9, ELOVL2, GRM2, ICAM5, PRLHR, TRIM59
